Paper: PMC7950113 (part 2 of 9)
Source: Rummagene, which extracts columns of genes from supplementary tables. Genes are given as human symbols even where the study used another organism, and not in the table's order.

Column: mmc6.xlsx-1-Pathway_Enrichment_Analysis-rough_endoplasmic_reticulum_GO_0005791
Caption: Supplemental Table S5
Genes (6): CKAP4, HM13, LRPAP1, RAB14, RPL4, RPN1

Column: mmc6.xlsx-1-Pathway_Enrichment_Analysis-trans-Golgi_network_membrane_GO_0032588
Caption: Supplemental Table S5
Genes (15): AP1B1, AP1G1, AP1M1, AP1S2, AP4M1, CLTA, CLTC, COG8, LLGL1, MYO1B, RAB6A, RAB8A, RAB9A, VPS51, VPS52

Column: mmc6.xlsx-1-Pathway_Enrichment_Analysis-pre-autophagosomal_structure_GO_0000407
Caption: Supplemental Table S5
Genes (5): ATG2B, ATG7, ATG9A, TRAPPC8, WIPI2

Column: mmc6.xlsx-1-Pathway_Enrichment_Analysis-late_endosome_membrane_GO_0031902
Caption: Supplemental Table S5
Genes (8): ANXA2, ANXA6, LTV1, RAB27A, RAB7A, VPS36, WDR81, WDR91

Column: mmc6.xlsx-1-Pathway_Enrichment_Analysis-multivesicular_body_GO_0005771
Caption: Supplemental Table S5
Genes (5): HDAC6, RAB11A, RAB27A, TPT1, TSG101

Column: mmc6.xlsx-1-Pathway_Enrichment_Analysis-Golgi_cisterna_GO_0031985
Caption: Supplemental Table S5
Genes (8): ATL1, B3GALT6, GOLGA2, LLGL1, MAN2A1, RAB21, RAB30, RAB34

Column: mmc6.xlsx-1-Pathway_Enrichment_Analysis-SCF_ubiquitin_ligase_complex_GO_0019005
Caption: Supplemental Table S5
Genes (8): ARIH1, CUL1, FBXO2, FBXO6, FBXO9, SKP1, TRIM21, USP47

Column: mmc6.xlsx-1-Pathway_Enrichment_Analysis-cis-Golgi_network_GO_0005801
Caption: Supplemental Table S5
Genes (7): GBF1, GOLGA2, HOOK3, LRPAP1, RAB30, SCFD1, TMED10

Column: mmc6.xlsx-1-Pathway_Enrichment_Analysis-clathrin-coated_endocytic_vesicle_membrane_GO_0030669
Caption: Supplemental Table S5
Genes (5): AP2B1, AP2M1, CLTC, LDLR, SH3GL2

Column: mmc6.xlsx-1-Pathway_Enrichment_Analysis-Golgi_lumen_GO_0005796
Caption: Supplemental Table S5
Genes (7): AGRN, PCSK5, PCSK6, PPIL2, RAB33B, SDF4, TGFB1

Column: mmc6.xlsx-2-Proteostasis_Pathway_Grouped-GlycanProcessing
Caption: Supplemental Table S5
Genes (24): B3GALT6, CALR, CANX, CHID1, CHPF2, DDOST, GANAB, GLA, GUSB, HEXA, HEXB, LMAN1, MAGT1, MOGS, NEU1, PDIA3, PMM1, POGLUT2, PRKCSH, SDF2, STT3A, STT3B, UGGT1, UGGT2

Column: mmc6.xlsx-2-Proteostasis_Pathway_Grouped-Hsp70_90AssistedFolding
Caption: Supplemental Table S5
Genes (8): CLU, DNAJB11, DNAJC10, DNAJC3, HSP90B1, HSPA5, HYOU1, SDF2L1

Column: mmc6.xlsx-2-Proteostasis_Pathway_Grouped-DisulfideProcessing
Caption: Supplemental Table S5
Genes (12): DNAJC10, ERO1B, ERP29, ERP44, P4HB, PDIA3, PDIA4, PDIA6, PRDX4, QSOX2, TMX1, TXNDC5

Column: mmc6.xlsx-2-Proteostasis_Pathway_Grouped-CollagenProcessing
Caption: Supplemental Table S5
Genes (17): COCH, COL14A1, COLGALT1, CRTAP, FKBP10, FKBP9, NID1, P3H1, P3H3, P3H4, P4HA1, P4HA2, PLOD1, PLOD2, PLOD3, PPIB, SERPINH1

Column: mmc6.xlsx-2-Proteostasis_Pathway_Grouped-Trafficking
Caption: Supplemental Table S5
Genes (10): CDK4, CDK5, LMAN1, LRPAP1, MICALL1, NAPA, RAC2, SAR1B, SDF4, TBC1D15

Column: mmc6.xlsx-2-Proteostasis_Pathway_Grouped-Degradation
Caption: Supplemental Table S5
Genes (18): ADAMTS1, CTSD, EDEM3, ERAP1, ERLIN1, FBXO30, FOXRED2, LNPEP, NDUFS2, NEU1, OS9, PCSK5, PSMA1, SEL1L, SERPINB4, SYVN1, VCP, YOD1

Column: mmc6.xlsx-2-Proteostasis_Pathway_Grouped-Miscellaneous
Caption: Supplemental Table S5
Genes (19): ASPH, CALU, CHID1, CKAP4, COCH, DHRS7B, LAMB1, LAMB3, LAMC1, MESD, NOMO2, RCN1, RCN2, SDF4, SELENOF, SUMF2, TFRC, TOR1A, TOR1B

Column: mmc4.xlsx-2-Unnormalized-Gene; mmc4.xlsx-3-Median_Normalized-Gene; mmc4.xlsx-4-UnnormalizedVolcano-Gene; mmc4.xlsx-5-Median_Normalized_Volcano-Gene
Caption: Supplemental Table S3
Genes (1823): AAAS, AACS, AARS1, AARS2, AASS, ABCB1, ABCB7, ABCD3, ABCE1, ABCF1, ABCF2, ABCF3, ABHD10, ABRAXAS2, ACAA2, ACACA, ACAD9, ACADM, ACADSB, ACADVL, ACAT1, ACAT2, ACBD3, ACIN1, ACLY, ACO2, ACOT7, ACOT8, ACP1, ACSL3, ACTA2, ACTB, ACTBL2, ACTL6A, ACTN1, ACTN4, ACTR1A, ACTR2, ACTR3, ADAMTS1, ADAR, ADAT3, ADRM1, ADSL, ADSS2, AFG2B, AFG3L2, AGPAT1, AGPS, AGRN, AHCY, AHCYL1, AHSA1, AHSG, AIFM1, AIMP1, AK1, AK2, AK6, AKAP12, AKAP8, AKT2, AKT3, ALB, ALDH16A1, ALDH18A1, ALDH1A2, ALDH1B1, ALDH4A1, ALDH7A1, ALDH9A1, ALDOA, ALG1, ALOX12B, ALYREF, AMPD2, ANAPC7, ANK2, ANK3, ANKHD1, ANKLE2, ANKRD17, ANKRD52, ANLN, ANP32A, ANP32B, ANXA1, ANXA11, ANXA2, ANXA3, ANXA4, ANXA5, ANXA6, ANXA7, AP1B1, AP1G1, AP1M1, AP1S2, AP2M1, AP3B1, AP3D1, APEX1, API5, APMAP, APPL1, APRT, ARCN1, ARF5, ARFGAP3, ARG1, ARGLU1, ARHGAP17, ARHGAP21, ARHGDIA, ARHGEF1, ARHGEF2, ARHGEF5, ARIH1, ARIH2, ARL2, ARL3, ARL6IP5, ARL8B, ARMC6, ARPC2, ARPC3, ARPC4, AS3MT, ASAH1, ASCC3, ASNS, ASPH, ASPSCR1, ATAD3A, ATAD3B, ATG4B, ATIC, ATL2, ATP13A1, ATP1A1, ATP1B3, ATP2A2, ATP2B1, ATP2B4, ATP5F1A, ATP5F1B, ATP5F1C, ATP5F1D, ATP6V1A, ATP6V1B2, ATP6V1E1, ATPAF2, ATXN10, ATXN2L, AUP1, AVEN, AZGP1, BABAM1, BAG2, BAG3, BCAP31, BCAT1, BCCIP, BCL10, BCLAF1, BCR, BCS1L, BIRC6, BLM, BMP1, BMS1, BOD1L1, BOLA2, BPNT1, BRAT1, BRIP1, BSG, BTAF1, BTF3, BUB1B, BUB3, BYSL, BZW1, BZW2, C1QBP, CA2, CACYBP, CAD, CALD1, CALM1, CALML3, CALML5, CALR, CALU, CAMK1D, CAND1, CANX, CAP1, CAP2, CAPN1, CAPN2, CAPRIN1, CAPZA1, CAPZA2, CAPZB, CARM1, CASP14, CASP3, CASP8, CAST, CAT, CBR1, CBS, CBX3, CC2D1A, CCAR2, CCDC12, CCDC124, CCDC47, CCDC50, CCDC6, CCPG1, CCT2, CCT3, CCT4, CCT5, CCT6A, CCT7, CCT8, CDC123, CDC34, CDC37, CDC42BPB, CDK1, CDK2, CDK4, CDK5RAP3, CDK6, CDK9, CDKN2A, CDS2, CFAP20, CFL1, CFL2, CHAF1A, CHCHD3, CHD1L, CHD4, CHERP, CHID1, CHM, CHORDC1, CHPF2, CHTF18, CHUK, CIAO1, CIAPIN1, CIRBP, CKAP4, CKAP5, CKB, CKMT1A, CLASP1, CLASP2, CLCC1, CLIC1, CLIC4, CLNS1A, CLPB, CLPP, CLPTM1L, CLPX, CLTA, CLTC, CLU, CLUH, CMAS, CMPK1, CNBP, CNDP2, CNOT1, CNOT12, CNP, CNPY2, COCH, COLGALT1, COMT, COPA, COPB1, COPB2, COPE, COPG1, COPG2, COPRS, COPS2, COPS3, COPS4, COPS5, COPS6, COPS7A, COPS7B, COPS8, CORO1C, COTL1, COX4I1, COX5A, CPNE1, CPNE3, CPOX, CPSF2, CPSF3, CPSF6, CPVL, CRELD2, CRLF3, CROCC, CRTAP, CS, CSDE1, CSE1L, CSK, CSNK2A2, CSNK2B, CSTF2T, CSTF3, CTBP2, CTDP1, CTNNA1, CTNND1, CTPS1, CTSD, CTSZ, CTTN, CTU2, CUL1, CUL2, CUL3, CUL4B, CUL5, CWF19L1, CYB5R3, CYFIP1, CYFIP2, CYRIB, DAD1, DARS1, DARS2, DBN1, DBNL, DCAF5, DCAF6, DCAF7, DCD, DCPS, DCTN1, DCTN2, DCTPP1, DCXR, DDB1, DDOST, DDT, DDX1, DDX17, DDX19B, DDX20, DDX21, DDX23, DDX39A, DDX39B, DDX3X, DDX42, DDX46, DDX47, DDX5, DDX6, DEK, DENND4A, DENR, DERA, DFFA, DHCR24, DHCR7, DHFR, DHRS7, DHX15, DHX16, DHX30, DHX36, DHX38, DHX57, DHX9, DIABLO, DIAPH1, DICER1, DIS3, DLD, DLGAP5, DLST, DNAJA1, DNAJA2, DNAJA3, DNAJB1, DNAJB11, DNAJB12, DNAJB6, DNAJC10, DNAJC11, DNAJC2, DNAJC3, DNAJC7, DNAJC9, DNM1L, DNM2, DNMT1, DOCK11, DOCK4, DOCK7, DPH2, DPM1, DPP9, DPY19L1, DPYSL2, DPYSL3, DPYSL5, DRG1, DRG2, DSC1, DSC2, DSG1, DSG2, DSP, DTL, DTYMK, DUSP3, DUT, DYNC1H1, DYNC1I2, EBNA1BP2, ECD, ECE2, ECH1, ECHS1, ECPAS, EDC4, EDEM3, EEA1, EEF1A1, EEF1D, EEF1E1, EEF1G, EEF2, EEF2K, EFTUD2, EHD4, EIF1AX, EIF2B2, EIF2B3, EIF2B4, EIF2B5, EIF2S1, EIF2S2, EIF2S3, EIF3A, EIF3B, EIF3C, EIF3CL, EIF3D, EIF3E, EIF3F, EIF3G, EIF3H, EIF3I, EIF3K, EIF3L, EIF3M, EIF4A1, EIF4A3, EIF4B, EIF4G1, EIF4G2, EIF4G3, EIF4H, EIF5, EIF5A, EIF5B, EIF6, ELAC2, ELAVL1, ELMO2, ELP1, ELP3, ELP4, EMC1, EMC2, EMC3, EMC4, EMD, EML4, ENAH, ENO1, EOGT, EPB41L2, EPB41L3, EPHX1, EPPK1, EPRS1, EPS15, ERAP1, ERCC6L, ERLEC1, ERLIN1, ERLIN2, ERO1A, ERO1B, ERP29, ERP44, ESYT1, ESYT2, ETF1, ETFA, ETFB, EXOC1, EXOC2, EXOC4, EXOC8, EZR, FABP5, FAF1, FAF2, FAM120B, FANCI, FARSA, FARSB, FASN, FBXO2, FBXO22, FBXO30, FBXO9, FDFT1, FDXR, FEN1, FERMT2, FH, FIBP, FKBP10, FKBP3, FKBP4, FKBP5, FKBP8, FKBP9, FLG2, FLII, FLNA, FLNB, FLOT1, FLOT2, FMR1, FNBP1, FOXRED2, FSCN1, FTO, FUBP1, FUCA2, FUS, FXR1, FXR2, G3BP1, G6PD, GABPA, GALK1, GANAB, GAPDH, GAPVD1, GART, GBF1, GCLM, GCN1, GDI2, GEMIN4, GEMIN5, GEMIN8, GFM1, GFPT1, GGCT, GGH, GIGYF2, GK, GK3, GLA, GLMN, GLRX3, GLUD1, GLUL, GMDS, GMPPA, GMPS, GNA11, GNAI1, GNAI2, GNAI3, GNAQ, GNAS, GNL1, GNL2, GNL3, GNPDA1, GOLGA2, GOPC, GOT1, GOT2, GPD1L, GPD2, GPHN, GPI, GPKOW, GPN1, GPS1, GPX1, GRB2, GRPEL1, GRPEL2, GRSF1, GRWD1, GSN, GSPT1, GSPT2, GSR, GSTM3, GSTP1, GTF2I, GTF3C1, GTF3C4, GTF3C5, GTPBP1, GUSB, H2AX, H2BC12, H2BC21, H2BC26, H3C1, H4C1, HACD3, HACL2, HADH, HADHA, HADHB, HARS1, HARS2, HAT1, HAUS1, HAUS5, HAUS6, HAUS8, HBS1L, HDAC1, HDAC2, HDDC2, HDGF, HDGFL2, HDLBP, HEATR5B, HECTD1, HECTD3, HELLS, HEXA, HEXB, HEXIM1, HGH1, HK1, HK2, HLA-A, HLA-B, HLA-C, HMGCS1, HMGN2, HNRNPA1, HNRNPA2B1, HNRNPA3, HNRNPAB, HNRNPC, HNRNPD, HNRNPDL, HNRNPF, HNRNPH1, HNRNPK, HNRNPL, HNRNPM, HNRNPR, HNRNPU, HNRNPUL1, HNRNPUL2, HPF1, HPRT1, HRNR, HSD17B10, HSD17B12, HSD17B4, HSDL1, HSDL2, HSP90AA1, HSP90AB1, HSP90B1, HSPA14, HSPA1A, HSPA2, HSPA4, HSPA4L, HSPA5, HSPA6, HSPA8, HSPA9, HSPB1, HSPBP1, HSPD1, HSPE1, HSPH1, HTATSF1, HTRA1, HTRA2, HTT, HUWE1, HYOU1, HYPK, IAH1, IARS1, IARS2, IDE, IDH1, IDH2, IDH3A, IDH3B, IFIT5, IGBP1, IGF2BP1, IGF2BP2, IGF2BP3, IKBIP, ILF3, ILKAP, IMMT, IMPDH1, IMPDH2, INF2, IPO4, IPO5, IPO7, IPO8, IPO9, IQGAP1, IQSEC1, IRAK1, IRGQ, IRS4, ISYNA1, ITPA, ITPR3, IVD, JMJD6, JMY, JUP, KARS1, KATNA1, KCTD12, KHSRP, KIF11, KIF1A, KIF1B, KIF2A, KIF2C, KIF4A, KIF5B, KIFBP, KLC1, KLC2, KLC4, KNTC1, KPNA2, KPNA4, KPNA6, KPNB1, KPRP, KRI1, KRT1, KRT10, KRT13, KRT14, KRT16, KRT17, KRT18, KRT19, KRT2, KRT23, KRT31, KRT33B, KRT35, KRT36, KRT5, KRT6A, KRT6B, KRT6C, KRT73, KRT76, KRT77, KRT78, KRT79, KRT8, KRT80, KRT83, KRT9, KTN1, LAGE3, LAMB1, LAMB3, LAMC1, LANCL1, LAP3, LARP1, LARP4B, LARP7, LARS1, LARS2, LBR, LCP1, LDHA, LDHB, LETM1, LGALS3BP, LGALS7, LGMN, LIG3, LIMA1, LLGL1, LMAN1, LMNA, LMNB1, LMNB2, LNPEP, LONP1, LPCAT1, LRBA, LRP1, LRPPRC, LRRC40, LRRC47, LRRC59, LRRFIP1, LSG1, LSM14A, LTA4H, LTN1, LTV1, LUC7L, LUC7L2, LUC7L3, LYN, LYZ, MACF1, MAD2L1, MAGED2, MAGT1, MALSU1, MALT1, MAN2B1, MAOA, MAP1B, MAP1S, MAP2K1, MAP2K2, MAP4, MAP7, MAPK1, MAPK3, MAPRE1, MARCKS, MAT2A, MAT2B, MATR3, MCCC2, MCM2, MCM3, MCM4, MCM5, MCM6, MCM7, MCMBP, MDC1, MDH1, MDH2, MDN1, ME1, ME2, MED23, MESD, METTL13, METTL2B, MFN2, MIA3, MKRN2, MLEC, MLH1, MMS19, MOB2, MOCS2, MOGS, MON2, MRE11, MRI1, MRPL18, MRPL43, MRPS2, MRPS26, MRPS6, MRPS9, MRTO4, MSH2, MSH3, MSH6, MSN, MSTO1, MTA1, MTA2, MTA3, MTAP, MTDH, MTFP1, MTHFD1, MTHFD1L, MTHFD2, MTMR1, MTMR3, MTMR9, MTOR, MTPAP, MTR, MTREX, MYH10, MYH14, MYH9, MYL12B, MYL6, MYO1B, MYO1C, MYO1D, MYO5A, MYO5B, MYO6, NAA10, NAA15, NAA16, NAA30, NAA35, NACA, NACC1, NAE1, NAMPT, NAP1L1, NAP1L4, NAPA, NARS1, NASP, NCAPD2, NCAPG, NCAPH, NCBP2, NCDN, NCKAP1, NCLN, NDRG1, NDUFA10, NDUFA9, NDUFAF3, NDUFS1, NDUFS2, NDUFS3, NDUFV2, NECAP2, NEK9, NELFB, NELFE, NEMP1, NEU1, NFKB2, NHERF1, NHLRC2, NIBAN1, NID1, NME1, NMT1, NNT, NOB1, NOL11, NOMO2, NONO, NOP56, NPEPPS, NPLOC4, NPM1, NRAS, NRDC, NSF, NSFL1C, NSUN2, NT5C2, NT5DC2, NUCB1, NUCLEOLIN, NUDC, NUDT4, NUDT5, NUMA1, NUP107, NUP133, NUP155, NUP210, NUP50, NUP93, NXF1, OAT, OCRL, ODR4, OGA, OGFR, OGT, OLA1, OPA1, OPTN, OS9, OSBP, OSBPL1A, OSBPL8, OSGEP, OTUB1, OTULIN, OXCT1, P3H1, P3H3, P3H4, P4HA1, P4HA2, P4HB, PA2G4, PABPC1, PABPC4, PAFAH1B1, PAICS, PAIP1, PAIP2, PAK4, PAPSS2, PARG, PARK7, PARP1, PARP2, PATL1, PCBD1, PCBP1, PCBP2, PCDHGC3, PCK2, PCMT1, PCNA, PCSK5, PCSK6, PDAP1, PDCD2L, PDCD4, PDCD5, PDCD6IP, PDCL, PDHA1, PDHB, PDIA3, PDIA4, PDIA6, PDK3, PDLIM5, PDS5A, PDXDC1, PDXP, PEF1, PEG10, PELO, PEPD, PES1, PFAS, PFDN1, PFDN2, PFKFB2, PFKFB3, PFKL, PFKM, PFKP, PFN2, PGAM5, PGD, PGK1, PGM2L1, PGM3, PGP, PGRMC1, PHAX, PHB1, PHB2, PHF5A, PHGDH, PI4KA, PIK3R4, PIP4K2A, PIP4K2B, PIP4K2C, PIP5K1C, PITHD1, PITPNB, PITRM1, PJA2, PKM, PKN2, PKP1, PLAA, PLBD2, PLD3, PLEC, PLEKHA1, PLOD1, PLOD2, PLOD3, PLS3, PLXNB2, PM20D2, PML, PMM2, PMPCA, PMPCB, PMVK, PNO1, PNP, PNPLA6, PNPT1, POF1B, POGLUT2, POLA1, POLD1, POLDIP2, POLE, POLR1C, POLR2B, POLR2C, POLR2E, POLR2H, POLRMT, POP1, POR, PPA1, PPAN, PPAT, PPIA, PPIB, PPID, PPIL4, PPIP5K1, PPM1A, PPM1B, PPM1G, PPME1, PPP1CA, PPP1CC, PPP1R12A, PPP1R7, PPP2CB, PPP2R1A, PPP2R1B, PPP2R2A, PPP3CA, PPP3CB, PPP4C, PPP4R1, PPP4R2, PPP5C, PPP6C, PPP6R1, PPP6R3, PRC1, PRDX1, PRDX2, PRDX3, PRDX4, PRDX6, PREP, PRKAA1, PRKACA, PRKACB, PRKAR1A, PRKAR2A, PRKCD, PRKCSH, PRKDC, PRKRA, PRMT1, PRMT5, PRPF31, PRPF4, PRPF6, PRPF8, PRPS1, PRPS2, PRPSAP1, PRPSAP2, PRRC2C, PSAT1, PSEN2, PSMA1, PSMA2, PSMA3, PSMA4, PSMA5, PSMA6, PSMA7, PSMB1, PSMB2, PSMB3, PSMB4, PSMB5, PSMB6, PSMB7, PSMC1, PSMC2, PSMC3, PSMC4, PSMC5, PSMC6, PSMD1, PSMD11, PSMD12, PSMD13, PSMD14, PSMD2, PSMD3, PSMD4, PSMD5, PSMD6, PSMD7, PSMD8, PSME2, PSME3, PSME3IP1, PSPC1, PTBP1, PTCD3, PTGES2, PTMA, PTPN1, PTPN11, PTPN12, PTTG1, PUF60, PUM1, PUS1, PUS7, PYGB, PYGL, QNG1, QSOX2, QTRT2, RAB10, RAB11A, RAB11B, RAB11FIP1, RAB13, RAB14, RAB18, RAB1A, RAB21, RAB2B, RAB30, RAB32, RAB33B, RAB35, RAB3D, RAB3GAP1, RAB3GAP2, RAB4A, RAB5A, RAB5B, RAB5C, RAB6A, RAB6B, RAB7A, RAB9A, RABEP1, RABGGTA, RABL6, RAC2, RACGAP1, RACK1, RAD23B, RAD50, RANBP1, RANBP2, RANBP3, RANBP9, RANGAP1, RAP1B, RAP2B, RARS1, RBBP4, RBBP7, RBM10, RBM12, RBM14, RBM17, RBM22, RBM25, RBM3, RBM39, RBM4, RBMX, RCC2, RCN1, RCN2, RDH11, RDH14, RECQL, RELA, RELCH, RFC1, RFC2, RFC3, RFC4, RFC5, RHEB, RHOA, RHOC, RHOG, RIF1, RIOK1, RIOK2, RIOX1, RIPK1, RMDN3, RNF126, RNF20, RNF213, RNF220, RNF40, RNGTT, RNH1, RNMT, RNPEP, RO60, ROCK1, ROCK2, RPA1, RPIA, RPL10, RPL10A, RPL11, RPL13, RPL13A, RPL14, RPL15, RPL17, RPL18, RPL18A, RPL19, RPL21, RPL22, RPL23, RPL23A, RPL26, RPL27A, RPL3, RPL30, RPL31, RPL35A, RPL36, RPL36A, RPL36AL, RPL4, RPL5, RPL6, RPL7, RPL7A, RPL8, RPL9, RPN1, RPN2, RPP38, RPS13, RPS14, RPS15A, RPS16, RPS17, RPS18, RPS19, RPS2, RPS20, RPS21, RPS24, RPS25, RPS26, RPS27A, RPS28, RPS3, RPS3A, RPS4X, RPS5, RPS6, RPS7, RPS8, RPS9, RPSA, RRAGA, RRAS2, RRBP1, RRM1, RRM2, RRP1, RSL1D1, RTCA, RTCB, RUFY1, RUVBL1, RUVBL2, S100A9, SACM1L, SAE1, SAFB, SAFB2, SAMHD1, SAR1A, SAR1B, SARM1, SARS2, SART3, SATB2, SBDS, SBF1, SCAMP3, SCFD1, SCRIB, SCRN1, SCYL2, SDF2, SDF2L1, SDF4, SDHA, SDHB, SEC11A, SEC13, SEC22B, SEC23A, SEC23B, SEC23IP, SEC24A, SEC24C, SEC31A, SEC61A1, SEC63, SEL1L, SEMA3C, SERBP1, SERPINB1, SERPINB12, SERPINB6, SERPINH1, SET, SF3A1, SF3A2, SF3A3, SF3B1, SF3B2, SF3B3, SF3B6, SFN, SFPQ, SFXN1, SFXN4, SH3GL1, SH3GLB1, SH3GLB2, SHMT1, SHMT2, SHTN1, SIGMAR1, SIN3A, SIRAL1, SIRT1, SKIC2, SKIC3, SKIC8, SKP1, SLAIN2, SLC16A1, SLC1A5, SLC25A1, SLC25A10, SLC25A11, SLC25A13, SLC25A20, SLC25A3, SLC25A4, SLC25A5, SLC25A6, SLC27A4, SLC2A1, SLC30A7, SLC35B2, SLC3A2, SLC4A1AP, SLFN11, SLK, SMARCA4, SMARCA5, SMARCB1, SMARCC1, SMARCC2, SMARCE1, SMC1A, SMC2, SMC3, SMC4, SMCHD1, SMN1, SMS, SND1, SNRNP200, SNRNP40, SNRNP70, SNRPA, SNRPA1, SNRPD2, SNRPD3, SNX27, SNX6, SNX9, SOD1, SORD, SPAG5, SPAG9, SPART, SPCS2, SPIN1, SPINDOC, SPTAN1, SPTBN1, SPTLC1, SRC, SRM, SRP68, SRP72, SRP9, SRPK1, SRPRA, SRPRB, SRRM2, SRRT, SRSF1, SRSF2, SRSF3, SRSF5, SRSF6, SRSF7, SRSF9, SSB, SSBP1, SSR4, SSRP1, SSU72, STAT1, STAT3, STIP1, STK38, STK38L, STMN1, STOM, STOML2, STRAP, STRN, STT3A, STT3B, STUB1, STXBP2, STXBP3, SUB1, SUCLG2, SUGT1, SULT1A3, SUMF2, SUPT16H, SUPT5H, SURF6, SYNCRIP, SYNGR2, SYNRG, TAB1, TACC1, TACC3, TAF15, TAGLN2, TALDO1, TARDBP, TARS1, TARS2, TBC1D15, TBC1D4, TBCA, TBCB, TBCD, TBCE, TBL2, TBL3, TCEA1, TCERG1, TCP1, TECR, TES, TFAM, TFG, TFRC, TG, TGM1, TGM3, THADA, THBS1, THEM6, THOC2, THOC5, THOP1, THRAP3, THUMPD1, THUMPD3, TIMM21, TIMM44, TIMM50, TIPRL, TJP2, TK1, TKFC, TKT, TLN1, TMED10, TMED4, TMED7, TMED9, TMEM11, TMOD3, TMPO, TMX1, TMX2, TMX3, TNPO1, TOMM20, TOMM40, TOMM70, TOP2A, TOP2B, TOR1A, TOR1AIP2, TOR1B, TP53BP1, TPI1, TPM1, TPM3, TPM4, TPP2, TRAP1, TRAPPC3, TRAPPC5, TRAPPC8, TRIM21, TRIM25, TRIM28, TRIP11, TRIP12, TRIP13, TRIP6, TRMT1, TRMT112, TRMT1L, TRMT2A, TRMT6, TRUB1, TSFM, TSLIG3A, TSLIG3B, TSN, TSNAX, TSR1, TST, TTC1, TTC13, TTC27, TTC4, TTF2, TTK, TTLL12, TUBA1A, TUBA1B, TUBA1C, TUBA4A, TUBB, TUBB2A, TUBB3, TUBB4A, TUBB4B, TUBB6, TUBG1, TUBGCP2, TUFM, TUT4, TWF1, TXLNA, TXLNG, TXN, TXNDC5, TXNL1, TYMS, TYSND1, U2AF1, U2SURP, UBA1, UBA2, UBA3, UBA6, UBAC2, UBE2E2, UBE2K, UBE2M, UBE2N, UBE2NL, UBE2O, UBE2Q1, UBE2R2, UBE4B, UBR4, UBR5, UBR7, UBXN1, UCK2, UCKL1, UFD1, UFL1, UGDH, UGGT1, UGGT2, UHRF1, UMPS, UNC45A, UPF1, UQCRC1, UQCRC2, UQCRFS1, URGCP, URI1, USO1, USP11, USP14, USP15, USP19, USP24, USP34, USP47, USP5, USP7, USP9X, VARS1, VBP1, VCL, VCP, VDAC1, VDAC2, VIM, VPS16, VPS26A, VPS26B, VPS35, VPS4B, VPS50, VPS51, VPS52, VRK1, WARS1, WASF2, WDR1, WDR18, WDR26, WDR37, WDR41, WDR44, WDR45, WDR62, WDR77, WDR81, XAB2, XIAP, XPO1, XPO5, XPO7, XPOT, XRCC5, XRCC6, YARS1, YARS2, YBX1, YBX3, YES1, YTHDC2, YWHAB, YWHAE, YWHAG, YWHAH, YWHAQ, YWHAZ, YY1, ZC3H15, ZC3HAV1, ZFYVE16, ZNF598, ZNF622, ZNHIT6, ZRANB2, ZW10, ZZEF1
